Paper: PMC8967107
Source: Rummagene, which extracts columns of genes from supplementary tables. Genes are given as human symbols even where the study used another organism, and not in the table's order.

Column: awab426.nxml--Name
Caption: sustaining ∼40% of the total proton-motive force.22 CI is composed of 44 different subunits (**Table 1**)  Complex I subunitsNDUFV1NDUFV2NDUFV3dNDUFS1NDUFS6NDUFA12NDUFS4NDUFA2NDUFS2NDUFS3NDUFS7NDUFS8NDUFA5NDUFA6NDUFA7NDUFA9NDUFAB1NDUFS5NDUFA1NDUFA3NDUFA8NDUFA10NDUFA11NDUFA13NDUFC1NDUFC2MT-ND1MT-ND2MT-ND3MT-ND4LMT-ND6NDUFB1NDUFB2NDUFB3NDUFB4NDUFB5NDUFB6NDUFB7NDUFB8NDUFB9NDUFB10NDUFB11MT-ND4MT-ND5
Genes (30): NDUFA1 NDUFA10 NDUFA11 NDUFA12 NDUFA13 NDUFA2 NDUFA3 NDUFA5 NDUFA6 NDUFA7 NDUFA8 NDUFA9 NDUFAB1 NDUFB1 NDUFB10 NDUFB11 NDUFB2 NDUFB3 NDUFB4 NDUFB5 NDUFB6 NDUFB7 NDUFB8 NDUFB9 NDUFC1 NDUFC2 NDUFS4 NDUFS5 NDUFS6 NDUFV3
